Source: Rummagene, which extracts columns of genes from supplementary tables. Genes are given as human symbols even where the study used another organism, and not in the table's order.

Genes (1611): NR3C2, GPR84, ECSCR, PANX1, BCL2, RMC1, DYNC1I1, SIGLEC1, RLN2, HOXA10, CXCR1, PPIA, PML, C1GALT1C1, ERN1, GNAS, AUTS2, PARK7, SLC7A5, BTN2A2, CD200R1, IFNA1, SLAMF1, SHH, BCL6B, IL18BP, ZNF675, RORC, CACNA1C, GNAQ, BRAP, KLRF1, OPRM1, CXCR6, GPER1, HFE, CD40LG, ATG5, NMI, EGF, RPS6KA4, TEK, TRIM21, DIABLO, CCL25, ASB15, IL12RB2, WNT6, NFKB2, CHI3L1, ZNF827, MAPK3, IL21R, C4B, STAT6, PTPRN, CXCR4, LACC1, GPNMB, ASB18, PTPN14, IKBKE, IL17RD, CD4, RAB40A, SERPINE1, NFATC4, INPPL1, PTPRD, LTBP1, INSR, ATF3, ARHGEF1, MAPK9, EIF2AK2, CASP1, FAS, AVPR2, RARRES2, RFT1, BRAF, TENM1, S1PR2, VCP, SGK3, BACH2, BTN1A1, NDRG2, SH2B1, IFNAR1, PENK, SMAD7, CRKL, PAK1, PHF11, BMX, OXTR, TNFSF18, ASB7, DGKZ, LIF, IL13RA1, RAB40B, TNFSF14, NR1H2, DDX21, SYT11, WNT2, GDF10, FCER2, ERAP2, PLAU, WNT5A, IFNA4, CCR6, NUP98, PTPN6, CRP, RAB14, TXN, IL36B, PTPN4, MAFB, CMTM2, BSG, MIF, MR1, BTNL9, NR2F2, PTPN20, SLC2A1, CD244, MAPK14, ZBP1, TWIST1, TGFBR2, PLA2G5, FLG, TGFBI, TGFB1I1, PRKACA, AGBL3, LGI3, IL38, IGF2BP3, SELP, TRAF3, MYD88, TERT, WNT8B, TNFRSF12A, UBC, TMEM9, WNT9B, ZC3H12A, CYP19A1, GHR, BTN3A2, SPARC, EGR1, CD55, MYLK, GREM2, GFER, HHLA2, GPR65, BTNL3, RETN, AREG, TLR1, OPRL1, GCG, RELA, PER1, PTPN9, ADORA2A, CKLF, AR, PTAFR, USP15, IGF2BP2, SH2D1A, LEPR, ASB13, BLK, STAT3, KLRC1, LCK, IKBKB, CMTM7, CD48, NLRC3, CCND3, CCL24, NLRP8, TIGIT, ASAH2, SLC8A1, CRLF3, BMP2, PADI4, ARG1, RPL10, PPBP, ALDH2, IL36R, PLTP, XCL1, RPS6, KARS1, UBASH3A, LAMP1, GDF3, FCAR, PPP2R1A, SPI1, ELF2, IL22RA2, CD163, ADRA2A, BHLHE41, OAS1, KDELR1, SRF, KLRF2, TNFRSF18, CCL22, LMAN1, SASH3, IL2RG, GALNT12, POSTN, TEAD1, NCAM1, ANGPTL4, TIRAP, TNFRSF4, IL1R1, WNT4, GH1, CSF2RB, IL15RA, BMP1, LRRC4, DHX9, PRKCZ, LRPAP1, NLRP13, STX4, P2RY1, MSN, PUS7L, XIAP, TEC, PIK3CB, SMAD3, TRPV4, PIK3CA, FFAR3, SERPINC1, CIDEA, TNFRSF9, TRAF1, TRPA1, TOP2B, IGFBP4, CMTM5, BCAS3, PELI1, PPP5C, CCL26, CXCL2, TBX5, MGP, NCR3, BCL2A1, UBB, C1QTNF9, IL10RA, PDCD1LG2, NRG1, RNF113A, ITGB7, LIPA, FABP4, ASB11, NPPB, IFNA5, FGL2, MTUS1, ASAP2, GAS6, PPP3CB, IFNA14, GPSM1, CXCL8, P2RX7, BDKRB2, GADD45G, WNT9A, MAP2K4, SEH1L, TLR9, CMTM8, DPP4, HTR2B, STX3, KITLG, CUEDC2, CCL3, BMP8A, CCL21, FZD5, HDAC1, NUMBL, FOXO3, IRF8, PHEX, PXDN, RAB27A, TGFA, FCGR2B, MMP8, CRNN, ALOX12, MOG, PDGFB, PIBF1, NFKB1, TCIRG1, IFNA7, NANOG, LAT, PRKCQ, MMP3, ALOX15, ROBO4, SFRP2, RUNX1, FCER1G, MET, NLRP10, PRLR, BIRC3, CCL13, STAM2, PRKN, HSP90B1, CRK, MAP2K3, CD86, POMC, RNASET2, NRP2, TCF7, LGALS9, TOPORS, RPS27A, IL4I1, FUCA2, GUCY2C, PADI2, COL3A1, CEBPE, CLEC4E, ROCK1, TNFRSF11B, MECOM, RARA, RSAD2, IL33, PLCE1, CXCL16, CNTRL, CDK8, NGFR, STAT2, GDF15, SKAP1, CRH, PRKCB, BMP10, TICAM1, CBLB, TIMP1, ARHGAP10, IL9, MTDH, S100B, STAT4, STAT1, GDF5, APOD, RAB40AL, REG1A, CCR7, MSMP, PIK3CD, HSPA4, TIMP2, IL10RB, CEBPA, ADAM10, IGFBP3, NR1I3, NHLH1, ASB8, FOXO1, CAMP, WNT3A, ZAP70, SLIT2, ALDH1A2, FOXO4, ACE, SOD2, APOA4, PARP1, TMF1, DUOX2, PDYN, PGGT1B, PLA2R1, MME, ZC3H10, S100A9, KPNA1, TSLP, TAB2, IL6R, PTPN22, IL7, PTN, NFATC3, BTK, NOD2, PIM2, CD46, CSF1, ITGA1, AGO2, SMARCA4, IL36A, SARNP, PLG, TAF9, SOX2, LEF1, CCL27, MUC1, ELANE, KCNK5, AGER, DNMT1, CSF1R, PKD2, CNTFR, GZMB, EPO, F2, INPP5D, EGFR, LRG1, AGT, SLC4A5, WNT16, CXCL11, GAB2, BAG1, ABCD2, PLA2G2D, IFNA16, STX1A, IL22RA1, BDNF, ITGB1, LDLRAP1, STAT5B, CRLF1, DLL1, SLC4A3, CHGA, NAA35, FKBP6, NFATC2IP, PTBP1, ANKRD2, TYK2, FFAR2, ASB1, UBA6, KCND3, IL15, TRPC6, TRPM4, MMP2, IL9R, AKR1C1, SPSB4, PTGIS, HGF, PAPPA, SESN2, PF4, ELAVL1, TRAF6, CLEC7A, TNFSF8, MX1, CD28, EPHA4, ELAC1, CCDC88B, RPS6KA5, TNFRSF1A, ID3, BCL2L1, KHSRP, ATP8A1, PPARG, SOCS1, ADORA3, CFH, GLMN, HRH1, HLA-F, IL20RA, NT5C3A, PTK6, IFNK, HSPA8, MTOR, TLR2, GDF11, VEGFC, NDP, FOS, IL17B, C3AR1, TNFAIP3, CLEC16A, CD8A, IRAK1, TUFM, LPAR3, KAT2A, CD276, COLEC11, JUN, OCLN, RYR1, CTH, SATB2, HSPA1B, CIITA, MAP3K5, RIGI, GKN1, CLEC1B, LAMA5, IL24, KLRK1, LGALS1, GRN, NLRX1, IL17C, RUNX2, FAM3C, IL4, CCL2, EOMES, VIP, CXCL12, PTGER4, MAPK7, RAC1, ITGAM, HSPA5, TREM2, RTN4R, IFNL2, CCR5, EREG, TOR3A, WNT1, IFNA10, IL5RA, CCR10, PPM1B, PLK3, NOD1, MAPK8IP1, ABCA1, IL34, SLC15A1, SRC, NPTN, CD44, HBEGF, LGALS3, PTPN11, WNT7A, RAB6B, TNFRSF11A, PPM1F, AGTR2, ASB2, PRG2, DHX36, TNC, PTX4, PTGDS, ANGPTL2, TNFSF13B, SCIMP, RHOU, CHUK, DPYSL3, ATP6V0A2, SPSB3, AXL, NOG, PRR16, TBK1, IL1R2, APOA1, IRAK3, TLR6, SORT1, TOMM20, ETS2, ICOS, WSB1, IL20, ACVR1B, TLR10, IRGM, HLA-DRB1, CXCL6, HCLS1, ATP10A, HIF1A, DDX1, ZBED3, NODAL, BST2, SYK, LMNA, NOX5, GAPDH, TMEM102, MAP2K7, FAP, FLT3, TAX1BP1, LURAP1, PTGDR2, SELL, PIK3CG, ASAH1, AHR, RELB, LCN2, SF3B1, PTP4A3, SOCS6, ASB12, CALR, F11R, CASP8, ICAM1, NDN, PGRMC1, IL2RA, MKI67, S100A4, SOCS7, SOCS5, MSR1, DGKA, TIMELESS, ATP2B1, TAB3, SCGB3A2, HPSE, ITGA4, TOP1, CD209, LTA, CD200, PTCHD1, LILRA2, CXCR2, UNG, CLNK, CP, ATP1A1, GDF9, IL27RA, RXRA, CCL23, BATF, CCR9, CCL11, FLI1, IL11RA, MDK, PLD4, NKX2-1, SELENOS, SENP3, PAK2, BCL2L12, PDX1, IL17D, CXXC5, MS4A2, LIPG, MAPT, IK, STUB1, ASB6, ZEB2, TGFBR1, NOTCH2, HCAR2, MAPKAPK3, IFNA13, BCO2, PRNP, APCS, ESR1, SNCA, MBL2, SFTPA1, USP17L2, ZEB1, HOXA9, IL36G, IDO1, MFRP, PDGFA, LPP, IFI35, USF1, C5AR1, POU2F1, IL7R, IL10, HOXA13, STK35, PIN1, PTGS1, PTPRE, IL23R, CCL3L3, SIGLEC9, DEFA1, NR4A1, CCR1, NLRP12, CDK9, TIMP3, CD1C, LCP2, IL6ST, FOXP4, CRLF2, POU4F2, BAD, FOXF1, HSPA1L, PYCARD, COL1A2, TXNDC5, CD81, CLEC12A, FTH1, P2RY11, THBD, CXCL5, KLF5, RGCC, XCL2, KIT, MEX3C, PPM1D, IL32, CARD14, GSK3B, GRB2, SQSTM1, ASB17, FCER1A, IFNG, PLAC8, HDAC11, PTPN1, IL23A, NR3C1, VIM, PPP2CA, THEMIS, CCDC88A, RNF128, UBA52, CCL7, POU4F1, IL1A, PPARD, FAAH, SIGLEC14, ANGPT2, SRGN, IL19, ALOX5, PTPRK, IL13, SAA2, IL4R, KDM6B, KLF2, PCSK6, TRIB3, MT-CO2, AKT1, ACO1, CCR8, SUPV3L1, SPOCK3, GJB1, DBNL, GDF2, PTS, CCL28, GOLM1, PIM1, TNF, ADAM17, FLT1, CEACAM6, ASB3, BTN3A1, INAVA, PGLYRP1, CNR2, MST1R, TLE5, LRRFIP2, HILPDA, EPHA3, APOE, SPON2, UBE2D2, FAM3A, NOTCH1, PAFAH1B1, ANXA1, TNFRSF14, KRAS, TGFB2, ORAI1, IRF3, KLRB1, SCN9A, P2RY12, IL26, SPATA2, OSMR, KAT2B, TIMP4, JAK3, AIMP1, NQO1, IL3, VDR, FZD4, PLEKHO1, INHBC, MAMLD1, RASGRP1, GJA1, ITGAL, OTUD6B, IGF1, NFATC2, WNT5B, GHRL, TUT7, UBD, HSP90AA1, CCL14, CCL18, FIP1L1, CLEC4A, XDH, PDCD4, LRP8, MERTK, COMP, TULP4, ITIH3, SASH1, USP36, MAVS, SELE, NTRK1, TXK, MITF, CYP3A4, FRMD1, PRKCA, SCG2, LTF, F10, CDC42, AIM2, MPO, GRIN1, WSB2, DACH1, BIRC5, BACE1, CSNK2A1, S1PR3, CARD11, EPOR, IFNA6, IL2RB, ACE2, HSPB1, INHA, CAMK4, CAMKMT, CD47, NEUROG3, ITGB4, HSD11B1, ORMDL3, GRM5, CX3CR1, MAP3K1, LIMK2, DAGLA, CCL20, LRRC19, NOX1, GRIN2B, SIGIRR, MUC5AC, JUNB, PGF, MRPL17, RAB40C, MAP3K8, SOS1, NOS1, TBXA2R, PLP2, ERAP1, CTSB, CXCL13, IL1RN, ITK, THNSL2, SIRT6, WNT8A, F2RL1, SMPD2, FGR, MAF, EDN2, BMP8B, FCRL4, ATF4, IFNA21, KRT18, MAML1, FYN, CLC, TLR3, TYMS, ASB4, NLK, PTGES, JAK2, REL, F13A1, XBP1, CHID1, PDE7A, CTLA4, ITGAX, TGFB1, PTPN2, IRF1, IL20RB, IFNA8, IL18R1, SKP2, NCR1, ACACB, VPS26A, MALT1, GRK2, NCOA4, MYO6, IL13RA2, IL18RAP, PREX1, SOCS3, TM7SF3, S100A7, NFAT5, ASB14, DHX15, ZMYM2, IL17RA, SFRP5, ABCG2, DOCK8, TRIL, NR5A2, PROM1, IFNW1, GPI, TLR8, IFNGR2, F2R, CTSD, WNT3, LTB4R2, SDC1, NDUFB6, AGPAT1, CTF1, MON1B, SIRT1, SAFB, CD83, FER, SNAI2, C6orf120, SPPL2B, GPSM3, B3GAT1, ABCD1, DENND1B, PRKAA1, GAB3, OXT, CD36, IGF2R, ITPK1, EBI3, ADIPOQ, SEMA7A, SPP1, CSN1S1, CITED1, TNFRSF10A, DLG1, GREM1, ADAMTS6, GLYR1, AKT1S1, CR1, BTN2A1, HNF1B, PCSK9, DBH, MPL, TRIM6, CCL17, CSF3R, IRAK4, CMTM3, SHC1, CEBPB, TNFRSF25, TNIP1, CXCL1, GBP5, DDOST, IFNA2, CD19, ADO, LEFTY1, RNF41, AICDA, STAT5A, HRAS, CCL5, RARB, GLI2, NGF, MMP9, PRKCE, LILRB1, ABCB5, KCND2, LRP1, MYC, CXCR5, IL12A, SLC9A8, B2M, CHRNA7, LEP, PIM3, ASB10, SPSB1, LAG3, CNTF, INHBE, CXCL14, CER1, CYTIP, DRD2, SFTPD, RDX, ITGB2, TLR5, NR1H3, CCL4, TLR7, VEGFA, IL27, CUX1, LBP, ASB5, MAP3K7, WNT10B, IL2, TENM2, FSTL1, MAPKAPK2, SOCS4, FGF2, S100A13, CISH, STAM, MCAM, PTPN23, HMOX1, CSF2RA, IL16, IL21, IL12RB1, TNFRSF8, IL31, BCL10, TNFSF12, PTPN13, MAP2K6, CSF3, LTB, CEBPD, IL36RN, NR2C2, ASB16, IRF5, IL37, SPDEF, NT5E, SOCS2, DUOX1, HDAC9, JAK1, LILRB2, IL12B, MCL1, CYTL1, THBS1, IL25, DDT, SOD1, TNFSF13, HMGB1, FGF10, FPR2, EP300, KCNA3, DNAJA4, NAMPT, HLA-A, S1PR1, CREBBP, BAK1, BMP4, MNAT1, NCSTN, TNFSF4, SERPINA1, GANAB, CD274, EDN1, HRH4, CD24, HDAC6, TNFSF11, PTPRZ1, DNAH3, SREBF2, GBP1, LIN28B, PRKCI, TGFB3, CCL19, CBFB, VAMP3, CLCF1, XKR4, OTUB1, TFRC, IRAK2, NR4A3, KMT2B, KRT7, PTPN12, APOC1, MEFV, CASP4, CPAP, GSDMD, GPAM, IL18, CCR4, HLA-DPB1, ZFP36, IL17A, SST, IL17F, MAOA, GZMA, CBL, SLC3A2, EZR, HAX1, AKAP6, IFNL3, SIRPA, TYROBP, CAV1, RICTOR, CDKN1A, LIFR, ENTPD1, HCK, CYBB, PDE4D, LRRC32, CCL4L1, CCDC86, BTLA, FN1, WWOX, CTNNB1, S100A8, CEACAM20, IFI16, SFTPC, PCSK5, F3, PRMT5, USP8, PDGFRA, PLD3, LGR4, ERBB2, CEACAM1, CD74, APP, SECTM1, ADAMTS4, CXCR3, PSEN1, ECRG4, TSC2, IGF2BP1, RAET1G, JPH4, ASB9, CADM1, CD180, SPHK2, TRIM5, CASR, BAP1, OSM, TMBIM6, S100A12, SCAMP5, IL1RAPL2, CENPU, DEFB4A, SCNN1A, APOBEC3G, BTN3A3, TNFSF15, TWIST2, FCGR2A, GATA1, NDUFA2, C1QTNF3, SREBF1, ALK, TRIM50, CEACAM5, LY96, ANXA2, TRAF2, TFPI, IFIH1, PBX1, LPAR1, IGF1R, IL17RB, VTCN1, ADORA2B, TREM1, KLF1, PRF1, PDZK1IP1, MAP2K2, MSLN, KCNJ12, IL17REL, DUSP10, PTPN5, FFAR4, FPR1, RAPGEF1, FAM3D, IL17RC, KIR2DL4, GPRC5B, DCHS2, UBAP1, YY1, PSD, CXCL9, FCGR3A, BCL6, GDF1, CD33, CALCOCO2, IFNAR2, HLA-E, IQGAP1, TACR1, SDC4, COL28A1, RARG, CCL16, LYN, IL33R, RORA, FOXP3, BMP7, IFNB1, KLF4, CD96, TLR4, LEFTY2, FOXH1, CD70, ILF3, CRTAM, U2AF1, PTGS2, BMP15, CNTN5, MMP1, HLA-DQB1, IL5, AANAT, ADCY7, ITCH, ADA, PECAM1, INHBB, PTK2, CLEC6A, IFNLR1, FASLG, LRRK2, CARD9, EPGN, TXLNA, C3, HLA-DRA, APOA2, C4A, HSPD1, STIM1, CD40, RCAN1, NOS2, PTPN18, CSF2, CST3, BMP5, GALC, ITIH4, SAC3D1, CXCL10, IFNE, ZNF598, BMP6, FOSL1, ADAMTS5, CMTM1, SKIL, HTR2A, IL6, DDIT3, IL1RAPL1, RIPK2, APPL2, WNT2B, FLOT1, MAP3K11, PTPN7, GC, SLURP1, MAP2K5, BTNL2, GATA3, PSMC5, APPL1, CD177, FGFR1, IKBKG, BCL3, NCR3LG1, TRIM44, CNOT9, SPSB2, TNFRSF6B, ZC3H15, CIAPIN1, SLC22A5, RNASE9, RPS3, MTHFR, FTL, EEF1A1, CD14, GDF6, TNFSF9, TRPV1, NRP1, DEFB103B, NOX4, TNFRSF1B, IFNL1, TERF2IP, SRSF2, NLRP7, ATF2, HAMP, SGK1, SCGB3A1, IL22, CRIP2, PAEP, CYP27A1, ANKRD1, CCL1, PTGDR, RBM4, CCND2, IL1B, HLA-G, CRYBA1, CA2, TP53, ACTN4, SCGB1A1, KCNJ10, THPO, HAVCR2, INS, TNIP3, CDK6, ACSL1, NLRC5, LY9, PPARA, TAC1, WNT7B, NR1I2, IL3RA, MMP13, SH2B3, TIA1, KPNA6, OPTN, VSIG4, DNAH9, DYSF, FUCA1, CCND1, GDF7, LTBR, VCAM1, SH2D1B, ERMAP, VAV1, DDAH2, MAPK1, NDFIP1, SAA1, PDCD1, CD1D, AGPAT2, STK11, SLAMF6, NSD2, DAB1, BMP3, PLAT, CPTP, ACP5, STAMBP, GLP1R, STIMATE, BCL2L11, C5, MTHFD2L, IL11, MGAT5, FSCN1, PRTN3, INHBA, GFRA3, CNTNAP4, NR1H4, FLT3LG, PRL, CD160, LITAF, DUSP1, NFAM1, PID1, IL1RAP, APOL1, ICOSLG, ISG15, MSTN, YWHAZ, RHOA, OR2H1, FADD, IRF4, ELF3, CD6, PLA2G4C, WNT11, MRC1, TMIGD2, GATA2, NLRP3, TNFSF10, PPP1R11, BBC3, CCN4, ECM1, ATG16L1, ABCB1, FAM3B, SLPI, WNT10A, MFAP5, TWSG1, UCP2, CCR2, CX3CL1, CTCFL, NFKBIA, ELF1, ADM, TBX21, MAPK8, IFNGR1, NKX6-1, CLEC5A, IL31RA, TGM2, RACK1, CFTR, CD34, LPL, FES, PTPRC, CASP3, LRRC70, DAPK1, PIK3R1, SLC11A1, OPRD1, CHRD, CCL8, NFATC1, CD226, COL4A4, CCL15, CLEC9A, CD80, IFNA17
Column: 12859_2022_4917_MOESM1_ESM.xlsx-Sheet1-A2M
Caption: cytokines, chemokines, and soluble receptors (collectively referred to as “cytokines”), with a total of **1**  Additional file 1. Cytokines used in the study

Genes (43): CCL4, IL15, IL17A, IL1B, IL9, IL10, IL6, CCR7, CSF2, CXCL8, CSF3, SELE, IL7, CXCL9, CXCR3, CD40, IL4, ICAM1, CXCL10, IL3, CD86, CXCL1, CCL2, CCR5, CCL20, IL5, IL2RA, CCL3, CXCL2, IFNG, IL13, IL10RA, IL4R, IL18, IL1A, CCL5, CCR2, IL2, CD80, CD40LG, ITGAM, TNF, IL1R1
Column: 12859_2022_Article_4917.nxml--Name
Caption: data, indicating a closer relationship to CRS. The predicted results were shown in Table **1**  Prediction resultsCCL17TLR5STAT3MYD88PTPRCTLR6IL12RB1CX3CR1IL17RAPRF1CCL4L1CRPCX3CL1TNFRSF1AIFNB1MMP9CCL27CCL22SELPIL3RACD274STAT5ATLR10IL2RBJAK1CCL8IL12BCSF1CCL21IL1R2IL7RIDO1IL2RGGZMBCD1CTNFRSF4CD83STAT6TNFSF13BCCR9CXCR1JAK2

Genes (43): CXCL11, TBX21, CD19, OSM, IL22, CCL19, IL33, IL16, TLR8, IL1RN, TSLP, VCAM1, TLR9, IL21, ITGAX, IL11, CTLA4, CXCR4, CXCR2, CD28, IFNA1, SELL, LTA, IL17F, FOXP3, STAT1, TLR2, TLR3, TLR4, IL23A, CXCL12, CXCL13, CCR1, CCR6, CCL11, CCL7, IL23R, TNFRSF1B, CXCR5, TLR1, IL6R, TLR7, CXCL5
Column: 12859_2022_Article_4917.nxml--Name_1

Genes (42): JAK2, CSF1, CD1C, CD274, MYD88, IL2RB, IDO1, IL12B, SELP, TNFSF13B, TLR6, IL1R2, STAT3, STAT6, CD83, IFNB1, CCL21, CX3CL1, PTPRC, IL2RG, MMP9, IL12RB1, IL3RA, GZMB, IL17RA, CCL27, PRF1, STAT5A, CCL8, TNFRSF4, TLR5, JAK1, CCL22, TNFRSF1A, CX3CR1, IL7R, CCR9, CRP, CXCR1, TLR10, CCL4L1, CCL17
Column: 12859_2022_Article_4917.nxml--Name_2

Paper: PMC9469618 (part 2 of 2)
